Paper: PMC12378471
Source: Rummagene, which extracts columns of genes from supplementary tables. Genes are given as human symbols even where the study used another organism, and not in the table's order.

Column: 127_2025_2830_MOESM1_ESM.docx-3-
Genes (19): RPS20 RPS18 RPS25 RPS16 RPS17 RPS21 FAU RPS27 RPS13 RPS24 RPS23 RPS5 RPS15 RPS28 PSMD1 RPS26 HTR1E RPS29 RPS19
